Source: Rummagene, which extracts columns of genes from supplementary tables. Genes are given as human symbols even where the study used another organism, and not in the table's order.

Genes (1346): AATF, ABCB1, ABCF2, ABI1, ABI3, ABL2, ACD, ACIN1, ACTA2, ACTB, ACTG1, ACTG2, ACTL6A, ACTN1, ACTN4, ACTR2, ACTR3, ADAM12, ADGRG1, AFDN, AFF1, AFF4, AIMP1, AIMP2, AKAP5, AKAP9, AMOT, AMOTL1, AMOTL2, ANKRD28, AP2A1, AP3B1, AP3B2, AP3D1, AP3M2, AP3S2, AP5B1, AP5M1, AP5S1, AP5Z1, APC, API5, APOA1, APOL1, AQR, AR, ARHGAP17, ARHGEF1, ARHGEF2, ARHGEF7, ARID1A, ARID2, ARID4A, ARID4B, ARMC8, ARPC1B, ARPC2, ARPC3, ARPC4, ARPC5, ASB1, ASB6, ASB7, ASCC2, ASCC3, ASH2L, ATG16L1, ATM, ATP6V0C, ATP6V0D1, ATP6V1A, ATP6V1B2, ATR, ATXN7, ATXN7L3, AURKA, AXIN1, BACH1, BANF1, BAZ1A, BAZ1B, BBIP1, BBS1, BBS10, BBS12, BBS2, BBS4, BBS5, BBS7, BBS9, BCAR1, BCAS2, BCL2, BCL6, BCOR, BECN1, BLM, BLOC1S1, BLOC1S2, BLOC1S5, BOD1, BORCS5, BORCS6, BORCS7, BORCS8, BRCA1, BRCA2, BRD4, BRD8, BRIX1, BRK1, BRMS1, BRMS1L, BTK, BTRC, BUD13, BUD31, C1QBP, C3, C9orf72, CACNA1A, CACTIN, CALCRL, CALR, CAMK2A, CAP1, CAPN1, CAPNS1, CAPRIN1, CAPZA1, CAPZB, CAV1, CAV3, CBX3, CBX8, CCDC8, CCDC93, CCNA2, CCNB1, CCNH, CCNT1, CCNT2, CCT2, CCT3, CCT4, CCT5, CCT8, CD2AP, CD47, CD81, CD9, CDC37, CDC40, CDC42, CDC5L, CDH1, CDH5, CDK1, CDK11B, CDK12, CDK19, CDK2, CDK7, CDK9, CENPA, CENPI, CENPM, CENPO, CENPU, CHD3, CHD4, CHERP, CHUK, CIB1, CIRBP, CKB, CLTC, CMC1, CNN3, CNOT1, CNOT11, CNOT12, CNOT2, CNOT3, CNOT9, COA3, COG1, COG2, COG3, COG4, COG6, COG7, COG8, COL18A1, COL4A3, COL6A3, COMMD10, COMMD2, COMMD3, COMMD4, COMMD8, COMMD9, COPB2, COPS2, COPS3, COPS4, COPS5, COPS6, COPS7A, COPS8, COX14, COX5A, COX6C, COXFA4, CPLX1, CPSF3, CPSF6, CRK, CRNKL1, CS, CSDE1, CSTF1, CSTF2, CSTF3, CTBP1, CTC1, CTNNB1, CTNNBIP1, CTNNBL1, CTNND1, CTSG, CUL1, CUL2, CUL4A, CUL5, CUL7, CUL9, CWC15, CWC22, CXCR4, CXXC1, CYFIP1, DAG1, DAP3, DAXX, DDB1, DDOST, DDX11, DDX17, DDX20, DDX21, DDX23, DDX39A, DDX39B, DDX3X, DDX41, DDX5, DEK, DEPDC5, DERL1, DGCR8, DGKZ, DHX15, DHX16, DHX38, DHX8, DHX9, DICER1, DIS3, DIXDC1, DKC1, DLG4, DLGAP1, DMAP1, DNM1L, DNMT1, DOCK1, DOCK7, DPF2, DPY30, DTNBP1, DVL1, DVL2, DYNC1H1, DYNLL2, E2F6, EAF1, EBNA1BP2, ECSIT, EED, EEF1A1, EEF1E1, EEF1G, EEF2, EFCAB6, EFTUD2, EGFR, EGR1, EHMT1, EHMT2, EIF2B1, EIF2B2, EIF2B3, EIF2B4, EIF2B5, EIF2S1, EIF3A, EIF3B, EIF3C, EIF3D, EIF3E, EIF3F, EIF3H, EIF3I, EIF3K, EIF3L, EIF3M, EIF4A1, EIF4A3, EIF4G1, EIF6, ELANE, ELL2, ELMO1, ELOB, ELOC, EMD, EP300, EP400, EPB41L3, EPC1, EPC2, EPCAM, EPN1, ERCC2, ERCC3, ERCC6, ESPL1, ESR1, EXOC1, EXOC2, EXOC3, EXOC4, EXOC5, EXOC6, EXOC7, EXOC8, EXOSC10, EXOSC2, EXOSC4, EXOSC5, EXOSC7, EXOSC8, EXOSC9, EZH2, F10, F11R, F3, F7, FANCG, FAU, FBL, FBXO44, FBXW11, FERMT3, FGFR1, FKBP15, FKBP1A, FN1, FOXM1, FRG1, FUS, FYN, FZD4, G3BP1, GAPDH, GAR1, GATAD2A, GATAD2B, GATB, GATC, GCFC2, GCN1, GEMIN2, GEMIN5, GEMIN6, GEMIN8, GIT1, GLG1, GNAI1, GNAI2, GNAQ, GNAS, GNB1, GNB2, GNB3, GNB4, GNB5, GNG10, GNG11, GNG12, GNG2, GNG3, GNG4, GNG5, GNG7, GNGT1, GNL3, GP1BA, GPAA1, GPATCH1, GPS1, GRIN2A, GSE1, GSK3B, GSKIP, GTF2A1, GTF2A2, GTF2B, GTF2F1, GTF2F2, GTF2H1, GTF2H2, GTF2H3, GTF2H4, GTF2H5, GTF2I, GTF3C2, GTF3C3, HAUS1, HAUS2, HAUS3, HAUS5, HAUS6, HAUS7, HAUS8, HCFC1, HDAC1, HDAC2, HDAC3, HDAC5, HDGF, HDLBP, HERC1, HEXIM1, HGS, HMG20A, HMG20B, HNRNPA1, HNRNPA2B1, HNRNPA3, HNRNPC, HNRNPD, HNRNPH1, HNRNPK, HNRNPR, HNRNPU, HNRNPUL1, HOOK1, HOOK2, HPR, HPS3, HPS5, HRAS, HSP90AB1, HSPA1A, HSPA4, HSPA5, HSPA8, HSPD1, HTATSF1, HUS1B, IDH3A, IDH3B, IDH3G, IFT172, IFT20, IFT22, IFT25, IFT46, IFT52, IFT54, IFT56, IFT57, IFT74, IFT80, IFT81, IFT88, IGF2BP1, IK, IKBKE, IKBKG, IL6ST, ILF2, ILF3, IMP3, IMP4, ING2, INPP5E, INPP5K, INSR, INTS1, INTS10, INTS12, INTS2, INTS3, INTS4, INTS5, INTS6, INTS7, INTS8, INVS, IQGAP1, IQGAP2, IRAK1, IRAK2, ISY1, ITGA2B, ITGA5, ITGA6, ITGAV, ITGB1, ITGB2, ITGB3, ITGB4, JADE1, JUP, KANSL1, KAT2A, KAT2B, KAT8, KCNQ1, KCNQ2, KCNQ3, KCTD16, KCTD8, KDM1A, KDM2B, KDM6B, KGD4, KIF4A, KMT2A, KMT2B, KMT2D, KPNA2, KPNA3, KXD1, L3MBTL2, LACTB, LAMA3, LAMA4, LAMA5, LAMB1, LAMB2, LAMC1, LAMTOR1, LAMTOR2, LAMTOR3, LAMTOR5, LARP7, LAS1L, LATS1, LENG8, LEPR, LIG1, LIN9, LITAF, LMNA, LMNB1, LMO7, LRP5, LSM2, LSM3, LSM4, LSM6, LSM7, LSM8, LUC7L2, LUC7L3, LYAR, MAD2L2, MAEA, MAGOH, MAP3K8, MAPK1, MATR3, MAX, MBD2, MCM2, MCU, MCUB, MED1, MED10, MED11, MED12, MED13, MED13L, MED14, MED15, MED17, MED19, MED20, MED21, MED22, MED25, MED30, MED4, MED9, MEN1, MFAP1, MGA, MGAM, MICU1, MICU2, MIOS, MKKS, MKLN1, MLH1, MLLT1, MLLT3, MMP14, MNAT1, MND1, MORF4L1, MORF4L2, MOV10, MPDZ, MPHOSPH10, MPP3, MPP7, MRE11, MRGBP, MRPL1, MRPL10, MRPL11, MRPL12, MRPL14, MRPL15, MRPL16, MRPL17, MRPL18, MRPL19, MRPL2, MRPL20, MRPL21, MRPL23, MRPL24, MRPL3, MRPL30, MRPL32, MRPL34, MRPL35, MRPL38, MRPL39, MRPL4, MRPL40, MRPL41, MRPL42, MRPL43, MRPL44, MRPL46, MRPL47, MRPL49, MRPL50, MRPL51, MRPL54, MRPL9, MRPS11, MRPS12, MRPS14, MRPS15, MRPS16, MRPS18A, MRPS18C, MRPS2, MRPS21, MRPS22, MRPS23, MRPS25, MRPS26, MRPS27, MRPS28, MRPS31, MRPS33, MRPS35, MRPS5, MRPS6, MRPS7, MSH2, MSH6, MSL1, MSL2, MSL3, MT-CO1, MT-CO2, MT-ND3, MT-ND6, MTA1, MTA2, MTIF2, MYBBP1A, MYBL2, MYH10, MYH9, MYO1C, MYO1E, MYO5B, NAP1L1, NASP, NBN, NCBP1, NCKAP1, NCOA1, NCOR1, NCOR2, NDP, NDUFA1, NDUFA10, NDUFA11, NDUFA12, NDUFA13, NDUFA2, NDUFA3, NDUFA5, NDUFA6, NDUFA7, NDUFA8, NDUFA9, NDUFAB1, NDUFAF1, NDUFB1, NDUFB10, NDUFB11, NDUFB2, NDUFB3, NDUFB4, NDUFB5, NDUFB6, NDUFB7, NDUFB8, NDUFB9, NDUFC1, NDUFC2, NDUFS1, NDUFS2, NDUFS3, NDUFS4, NDUFS5, NDUFS6, NDUFS7, NDUFS8, NDUFV1, NDUFV2, NEDD4, NEDD8, NFKB1, NFKB2, NFKBIA, NFKBIB, NGDN, NHERF1, NHERF2, NHP2, NMI, NOL10, NOL9, NOLC1, NONO, NOP10, NOP56, NOP58, NOS3, NOTCH1, NPHP1, NPHP4, NPLOC4, NPM1, NPRL2, NUB1, NUCLEOLIN, NUDT21, NUMB, NXF1, OBSL1, OGT, OPA1, ORC1, ORC2, ORC3, ORC4, ORC6, P2RX7, PABPC1, PAG1, PAIP1, PAK1, PAPOLA, PARK7, PARP1, PARVB, PATJ, PAXBP1, PCCA, PCCB, PCF11, PCGF1, PCNA, PDE6D, PDGFRA, PFDN1, PFDN2, PFDN4, PFDN5, PFDN6, PHF21A, PHF21B, PHKA1, PHKB, PHKG1, PI4K2A, PI4KA, PIAS3, PIGK, PIGS, PIGT, PIGU, PIK3C3, PIK3R4, PIN1, PIN4, PKD1, PLPP3, PLRG1, PMS1, PMS2, PNN, POLD1, POLE, POLE3, POLK, POLR1A, POLR1B, POLR1E, POLR2B, POLR2D, POLR2E, POLR2G, POLR2H, POLR2J, POLR2L, POP1, POP7, POU2F1, POU2F2, PPIE, PPIH, PPIL1, PPIL2, PPIL3, PPM1D, PPM1G, PPME1, PPP1CA, PPP2CA, PPP2CB, PPP2R2A, PPP2R5A, PPP3CA, PPP3R1, PPP6R1, PPP6R2, PPWD1, PRKAA1, PRKAB1, PRKAB2, PRKAG1, PRKAR2A, PRKAR2B, PRKDC, PRMT5, PRP4K, PRPF19, PRPF3, PRPF4, PRPF6, PRPF8, PSIP1, PSMA2, PSMA4, PSMA6, PSMB2, PSMB3, PSMB5, PSMB6, PSMB7, PSMC2, PSMC3IP, PSMC4, PSMC5, PSMD1, PSMD10, PSMD11, PSMD14, PSMD2, PSMD3, PSMD4, PSMD9, PSME1, PSME2, PSMG1, PSMG2, PSPC1, PTBP1, PTCD3, PTH1R, PTK2, PTPRB, PTTG1, PUF60, PWP1, PYM1, QRSL1, RAB5A, RABEP1, RABGEF1, RAC1, RACGAP1, RACK1, RAD1, RAD21, RAD50, RAD51B, RAD51C, RAF1, RALBP1, RAMP1, RAN, RANBP9, RASAL2, RB1CC1, RBBP4, RBBP5, RBBP7, RBBP8, RBL1, RBL2, RBM14, RBM15, RBM17, RBM22, RBM25, RBM28, RBM39, RBM8A, RBMX, RBP4, RBPJ, RBX1, RCOR1, RCOR3, REL, RELA, RELB, REV1, REV3L, RFC1, RFC2, RFC3, RFC4, RFC5, RFX5, RFXANK, RFXAP, RHOA, RIN1, RING1, RMND5A, RNF2, RNF7, RNPS1, ROCK2, RPA1, RPA2, RPA3, RPGR, RPGRIP1L, RPL10, RPL10A, RPL11, RPL12, RPL13, RPL13A, RPL14, RPL15, RPL17, RPL18, RPL18A, RPL19, RPL21, RPL22, RPL23, RPL23A, RPL24, RPL26, RPL27, RPL27A, RPL28, RPL29, RPL3, RPL30, RPL31, RPL32, RPL34, RPL35, RPL35A, RPL36, RPL36A, RPL37, RPL37A, RPL38, RPL39, RPL4, RPL5, RPL6, RPL7, RPL8, RPL9, RPLP0, RPLP1, RPLP2, RPN1, RPN2, RPP21, RPP25, RPP40, RPS10, RPS11, RPS12, RPS13, RPS14, RPS15, RPS15A, RPS16, RPS17, RPS18, RPS19, RPS2, RPS20, RPS21, RPS23, RPS24, RPS25, RPS26, RPS27, RPS27A, RPS28, RPS29, RPS3, RPS3A, RPS4X, RPS5, RPS6, RPS7, RPS8, RPS9, RPSA, RREB1, RSL1D1, RSL24D1, RUVBL1, RUVBL2, RYBP, SAP130, SAP18, SAP30, SART1, SCAF8, SCMH1, SCRIB, SCYL2, SEC13, SEC16A, SEH1L, SELENOK, SELENOS, SERPINA1, SETD1A, SF1, SF3A1, SF3A2, SF3A3, SF3B1, SF3B2, SF3B3, SF3B4, SF3B6, SFPQ, SGCE, SH3KBP1, SIKE1, SIN3A, SKIC2, SKIC3, SKIC8, SKP1, SKP2, SLC25A5, SLC9A3, SLU7, SMAD1, SMARCA4, SMARCA5, SMARCB1, SMARCC1, SMARCC2, SMARCD1, SMARCD2, SMARCE1, SMC3, SMCR8, SMDT1, SMN1, SMNDC1, SNAP25, SNAPIN, SNCA, SNF8, SNRNP200, SNRNP27, SNRNP40, SNRNP48, SNRPA, SNRPA1, SNRPB, SNRPC, SNRPD1, SNRPD2, SNRPD3, SNRPE, SNRPF, SNRPG, SNRPN, SNU13, SNW1, SNX1, SNX2, SNX4, SPEF2, SPEN, SPG11, SPP1, SPTAN1, SRC, SRCAP, SRP14, SRPK1, SRRM1, SRRM2, SRRT, SRSF1, SRSF11, SRSF2, SRSF3, SRSF4, SRSF6, SRSF7, SSRP1, SSU72, STAG1, STAG2, STAM, STAM2, STAU1, STN1, STT3A, STUB1, STX12, STX1A, STX3, SUB1, SUDS3, SUPT16H, SVIL, SYF2, SYMPK, SYN2, SYNCRIP, SZT2, TAB1, TAB2, TADA1, TAF1, TAF10, TAF11, TAF12, TAF13, TAF2, TAF3, TAF4, TAF5, TAF6, TAF6L, TAF7, TAF9, TAF9B, TARBP2, TBC1D7, TBK1, TBL1XR1, TBX5, TCERG1, TCOF1, TCP1, TEN1, TERF2, TERF2IP, TERT, TEX10, TFDP1, TFIP11, TFPI, TGFBRAP1, TGM2, THBS1, THOC1, THOC2, THOC5, THOC6, THRA, THRAP3, TINF2, TJP1, TLN1, TNIP2, TNK2, TNPO2, TOP1, TOP2A, TOP3A, TP53, TPX2, TRA2B, TRADD, TRAF2, TRAPPC1, TRAPPC10, TRAPPC11, TRAPPC12, TRAPPC2L, TRAPPC3, TRAPPC5, TRAPPC6A, TRAPPC6B, TRAPPC8, TRAPPC9, TRIM3, TRIP4, TRRAP, TSC1, TSC2, TTC8, TTR, TUBA1A, TUBA1B, TUBB, TUBB1, TUBG1, TUBGCP2, TUBGCP3, TUBGCP4, TUBGCP5, TUBGCP6, U2AF1, U2AF2, U2SURP, UBA52, UBE2D3, UIMC1, UPF1, UPF3A, UPF3B, URI1, USP2, USP39, UTRN, UVRAG, VAMP2, VANGL2, VBP1, VCL, VCP, VDR, VIRMA, VPS18, VPS25, VPS26A, VPS26B, VPS29, VPS33A, VPS35, VPS35L, VPS36, VPS39, VPS41, VPS50, VPS51, VPS52, VPS53, VPS54, VPS72, VPS8, VWF, WASF2, WASF3, WASHC2A, WASHC2C, WASHC3, WASHC4, WASHC5, WBP11, WDR11, WDR24, WDR5, WDR59, WDR83, WHAMM, WRAP53, WTAP, XAB2, XRCC3, XRCC5, XRCC6, YAF2, YAP1, YBX1, YBX3, YWHAB, YY1, ZDHHC6, ZEB2, ZFYVE26, ZMYM2, ZNF207, ZNF217, ZRANB2, ZRSR2
Column: pcbi.1010702.s015.csv--Transcript
Caption: **S6 Table**  Network edge list for proteins with improved predictions in the CORUM feature set along with the coefficients and feature importances of contributing transcripts.(CSV)  Click here for additional data file

Genes (483): ACTB, ACTN1, ACTN4, ACTR2, ACTR3, AFF4, AIMP1, AP3M1, AP5M1, AP5S1, AP5Z1, API5, APOL1, AQR, ARPC3, ARPC4, ARPC5, ATP6V1A, ATXN7, AXIN1, BARD1, BBS1, BBS10, BBS5, BBS7, BCAS2, BECN1, BLOC1S1, BORCS5, BORCS8, BRD4, BRMS1, BUD31, CACNA1A, CAPN1, CAPZB, CCDC22, CCDC93, CCNH, CCNT2, CDC40, CDC5L, CDK11B, CDK9, CHD4, CHERP, CMC1, CNOT10, COG1, COG4, COG8, COL18A1, COMMD5, COMMD7, COMMD9, COPS7A, COPS8, CPLX3, CPSF6, CRNKL1, CSDE1, CTNNB1, CWC22, CXXC1, DAG1, DAP3, DDX17, DDX21, DDX23, DDX3X, DDX5, DHX9, DLG4, DMAP1, EBNA1BP2, EEF1A1, EEF1G, EEF2, EIF2B2, EIF3F, EIF3G, EIF3I, EIF3L, EIF4A1, EIF4A3, EP300, EP400, EPN1, ESPL1, EXOC5, EXOC7, EXOC8, EXOSC1, EXOSC6, F7, FBL, FBXW8, GATC, GEMIN4, GEMIN8, GIT1, GNAS, GNB1, GNB2, GNB5, GP1BA, GTF2A2, GTF2B, GTF2F1, GTF2H2, GTF2H5, HAUS3, HAUS6, HAUS7, HCFC1, HDAC3, HGS, HNRNPA1, HNRNPA3, HNRNPU, HRAS, HSPA1A, HUS1B, IDH3B, IFT22, IFT52, IFT56, IFT80, IK, ILF2, IMP3, ING2, INPP5E, INTS1, INTS10, INTS12, INTS3, IRAK2, ITGA2B, ITGB3, KCNQ2, KXD1, L3MBTL2, LAMA5, LAMTOR2, LAMTOR4, LAMTOR5, LARP7, LAS1L, LRP5, LSM6, LUC7L2, LUC7L3, MAEA, MAGOH, MBD3, MED12, MED15, MED16, MED17, MED25, MED28, MED4, MED6, MED7, MEN1, MFAP1, MICU2, MLH1, MNAT1, MND1, MORF4L1, MOV10, MPHOSPH6, MPP3, MRPL1, MRPL10, MRPL11, MRPL14, MRPL16, MRPL17, MRPL18, MRPL20, MRPL22, MRPL23, MRPL24, MRPL28, MRPL3, MRPL30, MRPL32, MRPL33, MRPL34, MRPL37, MRPL39, MRPL40, MRPL41, MRPL43, MRPL44, MRPL46, MRPL47, MRPL49, MRPL50, MRPL53, MRPL54, MRPL9, MRPS10, MRPS14, MRPS17, MRPS18A, MRPS18B, MRPS2, MRPS21, MRPS22, MRPS23, MRPS24, MRPS25, MRPS27, MRPS28, MRPS31, MRPS33, MRPS34, MRPS7, MRPS9, MSL3, MTA2, NCBP1, NCBP2, NCKAP1, NDUFA1, NDUFA10, NDUFA12, NDUFA13, NDUFA2, NDUFA3, NDUFA5, NDUFA6, NDUFA7, NDUFAF1, NDUFB3, NDUFB4, NDUFC1, NDUFC2, NDUFS1, NDUFS2, NDUFS3, NDUFS4, NDUFS5, NDUFS6, NDUFS7, NDUFS8, NDUFV1, NDUFV2, NEDD8, NFKB2, NFKBIB, NGDN, NOP10, NOP58, NPHP4, NUCLEOLIN, NXF1, ORC3, ORC4, PABPC1, PARK7, PATJ, PBRM1, PCCB, PCF11, PCGF1, PFDN5, PHF21B, PHF5A, PHKG1, PIGK, PIK3R4, PNN, POLR1E, POLR2C, POLR2E, POLR2L, PPP2R1A, PPP3R1, PPP6C, PRKAG1, PRKAR2A, PRP4K, PRPF19, PRPF3, PRPF31, PRPF4, PRPF40A, PRPF6, PRPF8, PSMB4, PSMB5, PSMB6, PSMB7, PSMC2, PSMC3IP, PSMC5, PSMD1, PSMD6, PSMD9, PSMG2, RABGEF1, RAC1, RACK1, RAD21, RAMP1, RBBP4, RBM14, RBM17, RBM22, RBM25, RBM39, RBM8A, RBMX, RCOR1, REL, REV1, RFC1, RFXANK, RNF7, RNPS1, RPA3, RPGRIP1L, RPL10, RPL10A, RPL11, RPL12, RPL15, RPL21, RPL22, RPL23, RPL26, RPL27A, RPL28, RPL3, RPL30, RPL32, RPL38, RPL5, RPL7A, RPL9, RPLP0, RPLP1, RPLP2, RPP30, RPS11, RPS12, RPS13, RPS14, RPS15, RPS15A, RPS16, RPS17, RPS18, RPS2, RPS23, RPS25, RPS26, RPS27, RPS28, RPS29, RPS3, RPS3A, RPS4X, RPS5, RPS7, RPS8, RPS9, RPSA, RSL24D1, SAP18, SART1, SELENOK, SERPINA1, SERPIND1, SETD1A, SF1, SF3A1, SF3A2, SF3B1, SF3B2, SF3B3, SF3B5, SF3B6, SFI1, SFPQ, SKIC2, SKP1, SLU7, SMARCA5, SMARCC2, SMARCE1, SMC1A, SMCR8, SMDT1, SMNDC1, SNF8, SNRNP200, SNRNP27, SNRNP40, SNRNP70, SNRPA1, SNRPB2, SNRPC, SNRPD2, SNRPD3, SNRPF, SNU13, SNW1, SNX4, SPEN, SPG11, SPTAN1, SRP14, SRRM1, SRRM2, SRRT, SRSF11, SRSF2, SRSF3, SRSF5, SRSF6, SRSF7, SYF2, SYMPK, SYNCRIP, TAB1, TAF10, TAF12, TAF5, TBC1D7, TEN1, TERF2IP, TFIP11, THOC2, THOC5, THOC6, THOC7, TNIP2, TNK2, TOP1, TRA2B, TRAPPC12, TRAPPC2, TRAPPC2L, TRAPPC4, TRAPPC5, TRIP4, TSC2, TTC8, TTR, TUBG1, TUBGCP4, U2AF2, UBA52, VIRMA, VPS16, VPS25, VPS29, VPS33A, VPS41, VPS52, WASF2, WASHC1, WASHC5, WBP11, WDR24, WDR5, WDR83, WTAP, XAB2, XRCC3, XRCC6, YBX1, YBX3, YY1, ZC3H13, ZNF207, ZRANB2
Column: pcbi.1010702.s015.csv--Protein

Paper: PMC9681107
